Source: Rummagene, which extracts columns of genes from supplementary tables. Genes are given as human symbols even where the study used another organism, and not in the table's order.

Genes (69): ACAP3, AFF3, AFF4, BANF1, CFL1, CFL2, CIAO2B, CNIH2, CRB1, CSNK1A1, CTDSPL, CTNND2, CUX1, DHRS7B, DNAJC12, ELAVL3, ENC1, FGF12, FJX1, FOXP1, FOXP2, FRAS1, GABRG3, GNG2, GNG3, GNG8, GPC6, GRIA4, GRIK4, HIGD2A, HSPA1A, HSPA9, HTR1D, IGSF9B, INTS6, JUND, KCND3, KCNH5, KCNT1, LAMA4, LSAMP, MYL12B, MYT1L, NCALD, NCAM1, NFIB, OPCML, PDE6C, PLCG2, PLPPR4, PPP3CA, PRKCA, RAB37, RAP2B, RAPH1, RGS11, RHBDF2, ROBO1, SCN7A, SEMA3A, SLC6A8, SLC7A1, SRP14, SRSF7, TAGLN3, TGFB1, TMTC1, TXN, USP53
Column: 40478_2023_1656_MOESM2_ESM.xlsx-Table_S8_snRNA_FTD_patients-Human_gene_symbol; 40478_2023_1656_MOESM2_ESM.xlsx-Table_S8_snRNA_FTD_patients-Human_gene_HGNC_ID
Caption: Statistical analyses were conducted in R [v. 4.1.**2**]  Additional file 2: Table S1E Nucleus to whole cell TDP-43 YFP ratios summarized in Figure 1e. Table S1F Summary statistics for cell number data presented in Figure 1f. Table S2A Summary statistics for mCD8RFP intensity presented in Figure 2a. Table S2B Summary statistics for YFP particle size values presented in Figure 2b. Table S3 Summary statistics for y-maze data presented in Figure 3. Table S4A Summary statistics for night sleep presented in Figure 4a. Table S4B Summary statistics for sleep bout length presented in Figure 4b. Table S4C Summary statistics for sleep bout number presented in Figure 4c. Table S6A Wild-type TDP-43 GOterms from differential gene expression presented in Figure 6. Table S6B Mutant TDP-43 GOterms from differential gene expression presented in Figure 6. Table S7CD Y-maze summary statistics for data presented in Figures 7c and 7d. Table S8 mRNAs enriched in nuclei with TDP-43 associated cryptic exons. Table S9 Summary of phenotypes observed in wild-type and mutant fly models

Genes (7): ENC1, FOXP2, GRIA4, NCALD, NFIB, PLPPR4, TMTC1
Column: 40478_2023_Article_1656.nxml--Human_gene; 40478_2023_Article_1656.nxml--HGNC_ID
Caption: RNA seq (snRNAseq) study of FTD patients with TDP-43 pathology and harboring mutations in C9orf7**2**  Candidate mRNA targets of TDP-43 in mushroom body neurons, identified in Drosophila and found to be transcriptionally altered in single neuronal nuclei from FTD patient brainsHGNC:7785HGNC:23496HGNC:3345HGNC:24099HGNC:4574HGNC:7655HGNC:13875

Paper: PMC10588218
